Gene lists read by software from the paper's tables and supplementary files (Rummagene). Names were converted to human gene symbols, whatever the organism studied; row order is not kept.

Genes (1298): ARFIP1 LTBP4 EVL NCF1 SEMA5A ACAN IGLON5 GLCE ENGASE DPP7 SH3GLB2 LCT VPS4A CLSTN2 IL18R1 SPINT1 THBS2 COL6A3 MTHFSD GDI2 SH3BGRL3 USP15 IL1RN RELT DBI ACTN1 F7 ERAP2 ANGPTL1 GRN HSP90B1 STX8 ECM1 PRKCA ENTPD1 CNTN1 OBP2B MAPK3 IL10RB CLEC4C HTRA1 SPON1 IL2RA KIR2DL3 COCH AGO3 ESD CRP TFF2 WFDC2 CCDC50 RHOC FER TPI1 PTN ANTXR2 GFRAL NDST1 SELENOW GNLY PPIE REG3A FABP2 SWAP70 HS6ST1 RNASE3 PYY ASPN VWC2 TGFBR3 FCGR2B IL2RB IMPA1 AIF1L ANXA11 MANF GM2A MSR1 ADGRF5 TNFAIP8 ARRB1 RCN3 NAAA GPC1 COL15A1 CST1 TPSB2 LILRA5 LGALS9 WFDC1 CNRIP1 ARHGAP25 SELPLG PSMD9 MMP13 VAV1 MIF A1BG QDPR IRAG1 TARS1 ADH1A FCN3 CFB HK3 MANBA FUT8 EGF LEPR SERPINA11 GREM2 HP IL20RA INPP5B ERAP1 SRGN KREMEN1 IL36R UGDH PSG1 SPOCK3 PCDH10 PGAM2 LAP3 PRCP AGT PCDH9 CAPG ITPA FHIT ADIPOQ GALNT13 SAA4 LAMC2 RNASE2 C6 GP1BA C1QTNF5 HGFAC AKR1D1 GC BPI SERPINA9 MYO6 POR FCRL6 CPA4 IL11RA SFTPD B4GALT7 RETN CRIPTO LDLRAP1 YWHAB HSPB1 CBLN4 GSTP1 ADH6 PCSK1 ENG PLXNC1 SERPINH1 BOC PPM1A PKDCC SHBG COMP PRKCB ANXA7 FGFBP3 KLK8 CDON QPCT EPHA5 F13B MFAP2 PLXND1 ACP1 BCAN CXCL6 SMOC2 SAR1A OGN DAPP1 IL18BP CPB1 IGDCC4 INHBC LILRA2 IL5RA TIMP4 SPINK1 SEMA3E CNTFR SERPIND1 PSAPL1 SAA2 XPNPEP1 TAPBP ISG15 TNFRSF10D GSTM4 ECI2 FAM151A CXCL12 MLN WARS1 TIE1 GMPR GREM1 VASN C5 GPT SEMA4D MAX ITIH2 MGP B4GALT2 PSG3 ACADVL FMOD SERPING1 NOTUM PPCS IGFBP7 SERPINF1 HARS1 MXRA8 ALPP DDAH1 RNASET2 ST8SIA6 CHRDL2 CR2 MDGA2 FST CCT5 RBP1 SERPINB8 AMY2B CA1 B4GALT6 LANCL1 ACYP2 NCK2 FH SFRP1 C1QTNF3 EMILIN3 SIGLEC12 TXNDC15 CCL15 AOC1 PLA2G2A RGS10 HRG GNRH2 ADSS1 TAX1BP3 ROR2 FCRL4 NQO2 BTD AK1 CRLF1 EDIL3 GSTA1 ACAP2 FAS GBP2 UNC5B LIPN SCARF1 AMPD2 ARL3 PEBP1 CPNE1 FOLR2 HDHD2 ESM1 PLCB1 SVEP1 CAMP CD200 PTK7 SERPINA12 PRDX6 NTNG1 SERPINE1 CNTN2 NELL1 GLUL CHIT1 ASAH2 H6PD BLVRB DUSP28 COL18A1 MMP19 DNER CFHR1 ITIH5 KLK11 ALDH3A1 PTGR1 EDAR ADAM23 SIGLEC7 IFNLR1 TINAGL1 SHC1 CHI3L1 NADK CASP3 REG4 RAB21 PPIH RSPO4 COL11A2 LILRA4 PCOLCE2 KIAA1549L ANXA5 RBP7 NUCB1 F10 PDXK LRRC4C CCL16 LY9 AP1G2 SCARF2 ASPH DPEP2 DKK3 XXYLT1 SEMA7A IDH1 CLEC1B ENTPD5 CLEC3B NCAM1 PCSK7 SMPD1 PIGR MAPK12 CTRB1 DLL1 TMED2 KIRREL2 QSOX2 HYAL1 TNFAIP6 ISLR2 SERPINB1 C1RL NOTCH3 NUDT2 BDH2 MATN3 PLA2R1 NPPB ARSK ARHGAP1 IGFLR1 CD209 PIP CLEC4G ACP5 ADH7 UGT1A6 AGFG1 CCL8 KLK14 RGMA CEL CYB5R2 SERPINE2 C2 LAG3 SCG3 VIT CD109 ROBO1 FAM177A1 NRP2 LMAN2L C1orf56 NAGPA FCRLB BPNT1 XCL2 DYNLL2 RNPEP GFRA1 PMM2 ADAMTS13 PAK4 C8G HAVCR1 ACP6 EIF4B NT5C3A VEGFC ST6GALNAC6 CX3CL1 A4GALT SLITRK3 PREP IL1RAP PGLYRP2 CFI LAYN CFHR4 FGL1 DOK2 GDF15 MRC1 UBE2K GAS6 MAP3K3 CPQ DSC2 CBR1 ANXA4 IL17B GMFG PMEL PRSS8 NAPG RBM17 CDCP1 EPHB1 VNN2 RECQL HEBP1 CTRB2 HINT1 MTHFS RTN4R GAA IDI2 SEMA6B GCLM HSPA13 TP53I3 ART3 APOH CADM1 HAPLN1 VEGFA APLP2 TREM2 KNG1 PGLYRP3 IL12B NPW PEAR1 SELP LRPAP1 DNAJB11 SLAMF6 MTHFD1 PEX14 KLK7 VWA2 TAPBPL ENO2 DDX19A TRIP10 MST1 FAM3B CLEC11A CCL23 GFRA2 CHL1 MATN4 GSN SHANK3 GLTPD2 BPGM NCR1 CST4 TPSAB1 RTP4 CDHR5 ST3GAL1 TMEM190 IGFBP2 AGRN EPHA10 KDR FASN MMP8 DTYMK GUK1 FUT5 SORD ASL MDGA1 APEX1 SRA1 FKBP1B F5 MESD TBL2 ST3GAL6 IRF3 ITIH4 JAG1 AK2 APP SAA1 CD48 COL2A1 SMOC1 TXNDC12 CXCL16 DSCAM APRT KRT1 FBLN1 ENPEP SERPINA4 MMP10 TAC1 LRIG1 CAPN2 ALCAM APMAP CTSE MMP9 FGF7 PLAUR PRTN3 TRABD2A CA3 HSPG2 DTD2 CCL5 NTN4 PDLIM1 CCN5 B4GALT1 MAN1C1 LILRB5 POMGNT2 TLL1 PSG4 PPIF PDCD5 ANPEP CD177 ECI1 CBLN1 GALNT16 FGFR3 C1QC ANXA2 S100A2 CTSZ ERLEC1 FLII TREM1 ENO3 ACVRL1 DDX19B HSPA1A TBCB OLFM1 KIFBP LARGE1 C7 IHH CD36 CLIC4 APOC3 NETO1 MFAP4 SLITRK5 NAGK GSTZ1 FUT3 ADAMTSL1 P4HB GNPNAT1 AMY1A NAGLU C1R SCARA5 CST7 SH3BGRL2 FAIM ID1 HEXIM1 C3 CD300A POFUT3 PLD3 KLKB1 ADM PNLIPRP2 IL27RA GAS1 RARRES1 LGR5 NCAM2 LBP SEMA3C TIMP3 RGMB DNAJA4 AKR7A3 RIPK2 TLR1 IFNAR1 RNASE4 PLXNA4 MIA MTAP ENPP5 EGFR NPTX1 ESAM APOL1 PNLIPRP1 C1QTNF9 PLXNB2 FJX1 NAP1L4 EFNA5 MINPP1 AHCYL1 ALDOC S100A4 SPHK1 NUDT9 AP2A2 PDE5A AKR1C3 PPIL1 CXCL2 AMBP PRSS27 ST13 MICA S100A16 CRTAM CHGA ADGRG1 CHST12 ATRN PYGL SPINK4 C4BPA PARK7 RAB2A SCUBE1 ANGPTL4 UBLCP1 CTSH APOM MGAT4B LRRC15 PNKP LILRB3 VTA1 ARF4 CNDP1 ANXA1 CA10 PTGDS TLR3 DPEP1 SPINT2 TCN2 HTATIP2 TNFSF14 AIF1 POGLUT1 TNFRSF11B PRSS22 LTA4H CP TBCE NTN1 CPB2 APOL3 STARD5 TFF1 FCGR3B TMEM132C NECTIN2 MRC2 ERO1A DUT SIGLEC14 PAM SERPINA10 SERPINF2 TPST1 DTD1 LRP8 ASIP CD248 PDIA5 REN KL LILRB2 SCGB3A1 MAPRE1 ACAA1 ADK CXCL10 BMPER DMKN MBL2 IGF1R TAGLN2 ATXN3 GPX7 GPNMB PLEK AMY2A NTM CSK DSG2 HHIP EPHB2 GOLM1 CRHBP PLCG2 MET APOE RDX ENPP7 CD274 SEMA4A PROC NID1 GSTO1 FCRL3 ADAMTSL2 PENK SAT2 ADH1C SNX8 S100A6 CAT TSTD1 CEMIP2 PDCD6IP CHST9 AGER LGALSL NAXE GRHPR MPO TRIL PZP COLEC12 FETUB NPTXR PLG PLAU MUC16 BMP1 CCL22 MATN2 ELANE CLMP CALCOCO2 TALDO1 EPHA1 SLAMF7 REG1B DPT NOG CA13 FCGR3A IL17RD FKBP7 AKR1B1 FAHD1 TXNL4B UST CXCL11 CDNF PDGFRB PLEKHA1 HNRNPAB EFNA4 LILRB1 PFKM FCN1 TNFSF12 APCS MAN2B2 NCR3 FLRT3 LMAN2 APOBEC3G SPARCL1 MMP7 PILRA HPGDS MFGE8 CTSV LEFTY2 PRDX3 TNFRSF1A ADA2 SEZ6L CCN4 TPST2 FGG PSME2 QPCTL IL1R2 NAPA UBASH3B KLK10 LGMN ST6GALNAC2 TBC1D5 TMEM132B SPON2 GPC5 GLRX TNFSF15 SIGLEC6 EPHB4 CA6 CD5L MANSC4 ALAD PCSK9 FCN2 ENPP6 SRL GSS TNFSF13B SOD3 SPINK6 CRTAC1 CLSTN1 DECR1 CFD PGLYRP1 MMP1 TCL1A GP6 CDH17 TNFRSF17 CNTNAP2 ATF6B SECTM1 STAMBP NOTCH1 CHST4 POSTN NMRAL1 LY75 PROS1 GCA SPATA20 ANG KYNU PSG5 MANSC1 NLGN2 SIRPG THBS4 ALPG SIGLEC9 NISCH OXT PDCD1LG2 ROR1 CCL3 AGRP VTI1B DCTD PLXNA1 LGALS4 SBDS CST3 STAT3 COLEC11 DLK2 CLPS HS3ST3A1 UROD GMPR2 ZFAND1 TESC IBSP CBR3 PGP FAM20A CD58 TGFBI LDHA RSPO3 TYMP UXS1 PRKCSH CYB5D2 PDGFRL AZGP1 CTSF SLITRK6 B3GNT8 B3GNT2 PRSS1 NTF3 CD8A TNXB KLK15 SFTPB UNC5D UGT1A1 TMEFF1 GUCA2B LGALS7 CACNA2D3 TEK IL22RA2 NME2 ACY1 CTSB RARRES2 KLB CCL7 SHH VWA1 HDGF GXYLT1 RET PPIC VSIR LUM MANEA CCL14 TNC IL33R PXDN LONP1 SLIT2 CRKL B3GAT3 TIRAP CADM2 IL23R PTGFRN FCRL1 MXRA7 ADGRE2 MCL1 S100A7 CHKB LRP11 CRYZ CES1 LINGO1 HMBS DLK1 IGSF3 GGH CHST11 MMP2 PCOLCE CCL25 HAGH SMAP1 SEMA6A ITLN1 GNPTG PIN1 SPINK7 NTRK2 SLPI GLRX2 CD33 IL17RA SIRPB1 MSMB APOA5 BCAM LRP4 CD14 PLAT IL15RA NMT2 METTL24 FCGR2A PROK2 PTPRJ PSMB4 CNTN5 DNAJB4 INHBA DLL4 FAF2 PHPT1 C1QL1 CREB3L4 MYOC NQO1 COL9A1 SEMA3G ITIH3 NCAN CLEC12A TYRO3 GPD1 CROT SPOCK2 RNASE1 GHR CLIC5 TNFRSF1B CSF2RB IL6ST C1S PSG7 ABO PDHX ASGR1 APOC1 HEXB CRISP2 BPNT2 PSG9 LILRA6 DEFB1 PAPPA C9 CPN2 IGSF8 FCER2 NID2 TEPSIN PF4 HBZ CST2 MAPKAPK2 ATP1B2 F11 LIFR UCMA DCLK1 DDOST SFRP4 LGALS3 CPM CSF1R CCL18 PDCD6 LYPD3 TPP1 RBP5 NT5E REG1A FRZB FSTL1 HADH NUDT5 YWHAZ ANGPTL3 SHMT1 AKT1 IL6R UNC5C PPID NT5C NLGN1 PLTP SIGLEC15 ICAM5 FAH FGF2 LECT2 NEGR1 F2 ICAM1 COQ8B SPARC KLK13 PDGFD CCDC126 SERPINA5 HIBCH SELL MAPK9 OVCA2 PRDX1 PSMB1 ACE NANS NSFL1C SPINT3 AMIGO2 BTN3A3 DARS1 DKK1 EPHB6 EPHA4 TCN1 PIANP IL16 IGFBP3 FAM3D IDUA RNASE6 ARHGEF25 PLCG1 GLIPR2 CFHR2 CBL CTSO DNAJC10 FKBP4 CPOX WFIKKN2 LRIG3 TNFSF8 FN1 NEK7 GABARAPL2 CST5 FOLR3 SERPINA1 IL7R GKN2 IGF2R BPIFB1 REG3G TNR TMEM132A NPNT FLRT2 COL6A1 EFNB2 TMEM132D PCYOX1 PGD ADPRS AKR1A1 SMPDL3A CLINT1 LYN SARS2 LRRC32 FABP1 CD200R1 IGLL1 HS3ST3B1 SPSB1 EDDM3A NME4 CR1 GSR CMPK1 POGLUT3 PPT1 CRELD1 CD59 VOPP1 HAVCR2 SIGLEC5 GSTM1 TREML2 SIRPA PTPRS BCHE CRISPLD2 LYVE1 CACYBP NTRK3 AHSG AKR7A2 CNP MTIF3 FCMR FBLN5 ERBB3 CD300C PCK1 BOLA1 EFEMP1 RMDN1 STX18 ICOSLG AKR1C4 UPP1 ARHGAP45 COL6A2 NRP1 CFHR5 MMP12 OAF MFNG CD46 TNFRSF21 CPXM1 CHMP2B CRABP2 ACOT13 MICB DARS2 C11orf68 FGFR1 ANGPT2 ART4 ADH5 IGFBP6 SELENOM KIR2DL4 OLFM2 PGLS NPTX2 THG1L ITIH1 CTSS HTN3 SNUPN EPHA2 PTGR3 SERPINB13 RSPO2 A2ML1 CCDC134 GBP1 MX1 ENTPD6 CD55 FAM20B STX7 ASF1A CRK GRAMD1C ADAMTS5 BST1 CALCB PNP MAN1A2 GSTM3 CREG1 PRSS57 JAM3 SCO2 EBI3 AFM LSAMP TPT1 NEO1 INHBB RIDA RSPO1 TXNDC5 PF4V1 PTPRU HLA-DQA2 NFASC CXCL1 APOA4 RAB6B THSD1 TAFA5 HS6ST3 PSAT1 PKM FAM171B PRXL2A SPINK2 FREM2 POFUT1 CCL17 CHAD NUDT12 LGALS3BP CFH TRIM3 SERPINA3 IL1R1 PRSS2 CD68 ADAM22 KPNA6 BCAT2 S100A12 CD86 GUSB BLVRA CNTN4 GZMK ECH1
Column: aging-16-205444-s005.xlsx-Additional_file4_Table_S3-Supplementary_Tabel_5_The_PWAS_of_PD_integrating_the_plasma_proteomes_with_the_PD_GWAS

Genes (15): CD38 FLAD1 ARSA GPNMB FCGR2B HIP1R BST1 CTSB TTC19 STX4 TMEM175 NSF RAB29 EFNA3 GAK
Column: aging-16-205444-s007.xlsx-Sheet1-Supplementary_Table_8_PWAS_and_TWAS_identified_PD-associated_genes_of_PD_MTAG

Genes (68): STX4 SCARB2 DGKQ EFNA1 STK39 NUP42 ZSWIM7 DDRGK1 IDUA STX1B RNF40 ADORA2B CRHR1 CCDC62 PHKG2 VKORC1 ERCC8 EFNA3 SRCAP PLEKHM1 SLC26A1 RIT2 BST1 GAK CD38 HIP1R MALSU1 NMT1 SETD1A TMEM175 LRRC37A TTC19 ZNF646 CTSB ARHGAP27 KAT8 BCL7C NSF LZTS3 PRSS53 MMRN1 CFAP119 SNCA FAM47E PRR14 FMNL1 LAMP3 ZBED11 SH3GL2 CDKL2 ZNF668 GPNMB ARL17A KANSL1 PRSS36 SPPL2C MAPT WNT3 NDUFAF2 RAB29 GBA1 KLHL7 CCDC158 TMEM163 IGSF9B LRRC37A2 HSD3B7 NCOR1
Column: aging-16-205444-s009.xlsx-Sheet1-Unnamed_0; aging-16-205444-s009.xlsx-Sheet1-Supplementary_Table_10_Full_results_of_TWAS_using_SNP_expression_weights_from_JTI_for_PD_risk_across_22_tissues_PD_GWAS

Genes (40): ADORA2B TTC19 NDUFAF2 GBA1 CCDC158 CRHR1 SH3GL2 LAMP3 BCL7C KLHL7 PHKG2 CDKL2 NSF MALSU1 STX4 ZNF646 PRSS36 STK39 EFNA3 NMT1 ZBED11 IGSF9B CCDC62 PRSS53 ZNF668 DGKQ SLC26A1 NCOR1 EFNA1 LZTS3 SRCAP ARHGAP27 KAT8 PRR14 SETD1A RIT2 DDRGK1 WNT3 KANSL1 STX1B
Column: aging-16-205444-s010.xlsx-Sheet1-Unnamed_1

Genes (28): SCARB2 SNCA FAM47E TMEM163 RNF40 TMEM175 LRRC37A2 CTSB MAPT NUP42 LRRC37A MMRN1 RAB29 GPNMB SPPL2C FMNL1 PLEKHM1 ARL17A HSD3B7 VKORC1 CD38 GAK HIP1R ZSWIM7 IDUA CFAP119 BST1 ERCC8
Column: aging-16-205444-s011.xlsx-Sheet1-Unnamed_1

Genes (767): MTRFR TOP1MT NFE2L1 SLC45A3 NCOR1 TONSL SPN VWA7 C1QL1 DDX39B WNT9B ZFP41 CCSER1 KLHL7 SLC14A2 CSRNP3 MUC1 IKBKE APOM UNC119B SMG5 ZNF48 TNXB GPAA1 ATXN7L3 BBS5 LTA PYGO2 AGPAT1 THYN1 CNOT6L NTM SOX2 SLC25A39 IL6R ZNF732 PSMD9 SEZ6L2 EIF2B5 KHDC4 LY6H FBXL19 BCKDK FBXL5 ZNF623 MAFA DSTYK RUSC1 ZNF646 SBK1 HOXB7 INPP5F DIABLO LACTB LRP2 PRSS53 CDK2AP1 LST1 NAT1 ATP8B2 NUCKS1 CATSPERQ SKIC2 LEMD1 MPHOSPH9 METTL25B RHPN1 RPS27 SLC26A9 PYY NOTCH4 SPATC1 DVL3 SPATA19 CDK18 CCDC126 SOWAHB CFAP251 ITGB3 RAB8B BST1 TCF19 ZC3H3 SCRT1 HLA-DRB5 WDR46 POLN MYL4 SLC44A4 ITGAD SLX1B LY6G5C GPANK1 PDE3B KIF2A CTF1 NPIPB13 PAQR6 NPIPB11 VKORC1 EFCAB13 NAXE TIAL1 EFNA4 CALCB CCDC158 FAM107A ZNF688 OPLAH C2CD4B MICB TBC1D26 CCNG2 LY6K IL27 NMT1 TUFM NAPRT RSRC2 SPPL3 SLC5A2 SLC39A4 MUCL3 MPRIP B3GNT4 PLEKHA6 ZNF718 TIGD5 CORO1A CDIPT PPP1R16A DDX55 CLCN2 MAF1 HLA-DRA STK39 PPEF2 DHRS9 RHBG ABCC5 SLC33A2 ZBTB7B NPIPB8 MCF2L2 COX6A2 ORAI3 ART3 PARP10 LSM2 MCMBP PMF1 LRRC37A2 PHKG2 IL17RD DNASE1L3 WNT3 SYT4 SPON1 DENND6A DNAH10 ELK4 PAGR1 TEKT3 ADCK5 LY6G5B TRA2A LAT TPM1 MAEA C4A DAP3 CXCL9 ZFTRAF1 IGSF9B ABCB9 CTBP1 CLIP1 CDCA7L SLC50A1 REN MRPL1 OGFOD2 NEU1 NPIPB12 CD160 SETD1B PSMA1 SAPCD1 RASSF10 ENTREP3 KRTCAP2 EIF3C MAP3K14 ADORA2B NUP210L TMEM79 SEPTIN11 RORA KIFC1 LRRN2 PRDX3 KIFC2 SLC25A44 YEATS2 DXO ASPHD1 ACMSD PRR14 VWA5B2 USP3 ZNF707 ALG10B RECQL4 PPP1R15B ZNF768 DENND4B STBD1 SHROOM3 ZNF843 KAT8 RNF40 KIF18B LRRC46 BAG6 PRSS8 HEXIM1 RNF115 NSF KMT5A COMMD5 SCRN2 TVP23C NANOS1 TBKBP1 KCTD13 C1QTNF7 FAR1 AIF1 ANXA3 MVP GFUS TNFRSF13B DCUN1D1 P2RX4 TNF RILPL2 FDPS HLA-DQA1 ODAPH KNTC1 HESX1 STEAP1B SCX MAPK15 ARL17A CFB IDUA SLC14A1 ABHD16A FGFRL1 NUAK2 PYDC1 GJC1 RIT2 VPS37A UBE2Q1 EHMT2 ATAT1 ANAPC5 PNPO CDK5RAP3 SETD1A SNCA PARL PDGFRL FBRS TTLL6 PCGF3 ACBD4 FAM3D ALDOA GAPT IQANK1 ITGA10 PDHB FBXW10B EPG5 GRN TMEM81 SPON2 TSACC XIRP2 EIF2B1 FUS RPL8 MTX1 TOMM7 PSORS1C1 YY1AP1 MAPK3 FMO5 ERCC8 CPLX1 P2RX7 COL11A2 DOC2A SLC7A2 PXK PCM1 GSDMD G6PC2 BTNL2 ZSWIM7 RAB25 ATP6V0A2 TIGD2 FLNB FGF20 RGS10 SLC2A13 TBX21 ZRANB3 MGAT5 RBBP5 CCNI MTUS1 SACK1H HCAR1 BTBD10 PPIG TBC1D10B PLPP4 STH SSR2 MCM6 EPPK1 SETBP1 SLC39A1 DNAH11 KCTD6 ZNF689 CNOT7 APH1B SULT1A4 SP4 PMVK FLAD1 CA12 UBC HCAR3 TMEM163 HLA-DQB1 MCCC1 ACOX2 PBX2 SULT1A3 FLOT1 HPD MLXIP SPATA32 MICU3 PRRT1 CENPV NRBP2 SNRPE SEMA4A HYCC1 GDPD3 MAGEF1 FOXH1 HOXB8 KDM2B SRCAP MSH5 ZNF624 ZCCHC8 ZNF267 CNTN1 HLA-DQB2 DENND10 PDE4D SEPHS2 CSNK2B RNF5 FAM204A RPP14 ZNF34 TMEM132B PMP22 PYCR3 UBQLN4 PSMB8 TMEM129 VPS26B MROH6 HLA-DOB HSF1 ZDHHC2 ELOVL7 SCARB2 CFAP119 TP53TG3D DPM3 HLA-C CPNE8 CLIC1 PSCA CACUL1 MAZ MROH1 SLMAP STX1B HIP1R INO80E ZNF287 MYL11 PM20D1 OPCML RPS27L NBPF10 ORAI1 PRRC2A LRRC75A PPHLN1 ATP6V1G2 TRIM46 ATF6B BCL9 GRINA LYNX1 ZFYVE28 EFNA3 CAMKK2 STX4 RASSF5 UBXN4 VPS33A MICA IGF2BP3 KANSL1 RNF212 GBA1 JRK INSC RBM8A LAMP3 CYP2R1 PLCD3 PIGL METTL5 COPS3 RRAS2 LRRC37A YPEL3 SLC26A1 CERS6 LY6E ZNF785 IER3 CDKL2 ZNF696 MLEC SH2D2A DGKQ ATP5F1A BGLAP BCL7C ZNF517 ACAD8 HSPA1B ZNF251 RAB3GAP1 LAMTOR2 CCNT2 R3HDM1 MYL5 C2 SLC49A3 HOXB5 MRPL10 PPIAL4H DCAKD NCOR2 LRRK2 FGFR3 B3GALT1 MAP6D1 PRLHR TRIM72 PITPNM2 PDE12 FBXL6 SLC39A7 TACC3 HSPA1L TAPT1 THPO HCAR2 MEF2D SCARB1 SEPTIN1 ITGAL AGER SH2B1 MSTO1 SBNO1 GPHRA B3GAT1 ZNF747 ARHGAP27 SYT11 RXFP4 TRIM16 SLC52A2 BOLA2 CD2BP2 GPSM3 ARHGAP39 HLA-DRB1 ZBTB22 CD38 VPS13C WDR11 SHARPIN HSD17B8 ARHGEF11 RPRML ZNF771 LRRC14 ZBTB12 DARS1 NDUFAF2 CXCL11 GLB1L3 SLC41A1 QPRT OSBPL7 ADAM15 TAOK2 RILPL1 SLC60A1 CPEB2 FHIT TTC24 VPS28 CC2D2A NCAPD3 RIT1 ARL17B ZNF7 SP6 ANKRD35 C8orf33 NAAA PEAR1 ZBED11 PLEKHM1 PLK2 KIF21A COPB1 GOLT1A HSD3B7 PROM1 GPNMB SPPL2C JAM3 EIF4G1 NTRK1 ZNF664 SNRNP35 GAK BCL7A CYC1 CAMK2N2 EGFL8 SCN9A ABHD6 GOSR2 PUF60 ZNF721 BAG3 ARL6IP4 MALSU1 NPEPPS DCST1 CCDC62 CXCL13 SCAMP3 ZNF595 PRRT2 DGAT1 TMEM271 CALCA EPHB3 CYP11B1 NOSTRIN EIF3A KLHL6 KIF22 CDC27 EFTUD2 UBTF CKS1B TLN2 FBXL22 ATP11B HEXIM2 ALG3 PPT2 TMEM265 TMUB2 NELFE GRK5 EIF3CL TMEM219 HLA-DPA1 ZNF286A PLEC GATAD2B HSPA1A PBXIP1 GPT C6orf47 ITGAX ASPNAT SP2 TBX6 RHOF CPSF1 ZNF16 EEF1D HOXB3 HCN3 SMIM15 CYP21A2 BOLA2B ZNF668 NPIPB7 C2CD4A FGFBP2 BMAL1 ZNF141 USO1 NFKBIL1 HLA-DQA2 MTMR7 ARMC5 TCTN2 CDRT4 THBS3 CCDC144A ATP5ME HIRIP3 TTC19 POLR3C GTF2H3 PPP4C TMCC2 ZG16 CNTN2 CFAP20DC RNF34 ACP6 HGH1 GALNT3 HLA-DOA PDE6B HERC5 VARS2 GLB1L2 MAPT C4B GLMP IPO11 B3GNT5 C16orf54 SEC23IP ABCF3 GPIHBP1 NFATC2IP VARS1 DEPDC1B FKBPL GPHRB TRPV2 FAM47E CLK2 GON4L NFASC ASAH1 RAB29 TPM3 KLHDC8A ADGRB1 CCDC166 SFXN4 SCN7A FRAS1 DCTPP1 FGL1 SULT1A2 NUP42 THSD7B GJA5 TMED2 CHRD LRRC43 INSRR EFNA1 KPNB1 PSORS1C2 CCDC92 DCST2 DENR RABEP2 MORN3 WHR1 CXCR4 CHD1L KLHL41 MPIG6B ZNF764 SLBP PDZRN4 CRHR1 SPNS1 PRKAB2 EXOSC4 HLA-B ABCD2 LY6G6C VPS37B FMNL1 GPRIN3 C8orf82 DDAH2 TMEM120B BLACAT1 ZBED6 UBB TAP2 SHC1 MSR1 SPC25 SULT1A1 NUP54 PKLR TMEM175 GLI4 LMNA MDC1 PRSS36 UVSSA WDR97 CCT3 BRD2 NAP1L5 MMRN1 KLHL24 SLX1A KCNN3 ZNF250 PDZK1 SCRIB ARHGEF2 TLCD3B RGL2
Column: aging-16-205444-s012.xlsx-Additional_file12_Table_S11-Supplementary_Table_13_Fine-mapping_of_causal_gene_sets_FOCUS_of_PD_GWAS_summary_statistics

Genes (767): SPPL3 RRAS2 PPIG MLEC KLHL7 B3GNT4 EXOSC4 DCTPP1 IL27 PCGF3 RIT1 PMP22 RPL8 GRK5 CDK18 ZBTB7B SLC41A1 PAGR1 STX1B ZNF623 METTL5 TMEM79 RBBP5 CXCR4 CAMKK2 SLC25A39 ASAH1 ZFYVE28 THYN1 CCDC62 SLC2A13 SPATA19 SLC49A3 UBC GPRIN3 TNFRSF13B RABEP2 CCNT2 HIP1R SCX PRSS36 CD2BP2 CNTN2 SCN9A NEU1 DDX39B TPM3 ZG16 NMT1 TPM1 BGLAP TBC1D10B NOSTRIN FAM204A MTUS1 NAAA TSACC NCAPD3 CDCA7L GAPT HGH1 NFE2L1 LY6K FGFBP2 PIGL CALCB NPIPB11 SHC1 TACC3 GTF2H3 ABCD2 MUC1 HLA-DQB2 FBXL22 EIF3A APH1B MYL5 SLC14A1 DCUN1D1 C4A HOXB5 C2 HLA-DPA1 TAP2 AIF1 CLCN2 TCTN2 CLIP1 INO80E EEF1D KCTD6 MYL4 ZNF689 MAP3K14 PARP10 POLN CCDC158 BBS5 DVL3 MAPK3 FGFR3 DEPDC1B GPSM3 BAG3 SPNS1 NTM KANSL1 PPP1R15B MRPL1 SPN C2CD4B GPT NUP42 HEXIM2 ASPHD1 PYDC1 KIF2A PRRT2 CLK2 RNF34 ANKRD35 SLMAP TVP23C CXCL9 DPM3 EPG5 UVSSA PLPP4 SLX1B GFUS PSMA1 PRSS53 TTC19 MAF1 GJA5 C8orf82 LSM2 ZNF624 KMT5A PDE12 P2RX7 CAMK2N2 ZBED6 FBXW10B PPP1R16A PXK HLA-DOB CPSF1 MROH6 SPON2 PEAR1 ZNF707 TONSL SPATA32 CD160 RAB29 ADAM15 MPRIP DGAT1 SMIM15 TTLL6 KLHL6 TMEM132B RSRC2 GPANK1 EIF3C PDE3B SLC14A2 FAR1 RHBG HSPA1L WDR97 ZNF48 ADCK5 SLC44A4 ZNF517 ELOVL7 SCAMP3 MAPT EIF2B5 SCRT1 WNT3 RPS27L NTRK1 ANAPC5 LRRC75A LRRC14 HSPA1A PNPO BAG6 STX4 HSD3B7 EFNA3 CSNK2B ZNF696 DENND10 RIT2 NELFE DENND4B FLOT1 ZNF721 DENR ARHGEF11 OSBPL7 SFXN4 RHPN1 QPRT IKBKE MCMBP FBXL5 PLCD3 INPP5F ZNF768 PRRC2A SCRN2 SLC5A2 SCN7A CYP11B1 CXCL11 ABCF3 LY6G5B CA12 BST1 FBRS MGAT5 VWA5B2 VPS33A IQANK1 NUP210L APOM NCOR1 NAPRT SLC25A44 STEAP1B TMEM271 HOXB8 PRLHR LY6H UBE2Q1 NUCKS1 TBC1D26 SNRNP35 TOP1MT PLEKHM1 TMUB2 ARHGAP27 WNT9B TBKBP1 ITGAL HSF1 USP3 SEPTIN1 GOSR2 HCAR1 RECQL4 UBXN4 ACOX2 ARL6IP4 TRIM16 YEATS2 MICB SAPCD1 TIGD2 GPHRA ZNF141 PPHLN1 ALG3 RILPL1 HLA-DRB5 IPO11 GPHRB ZNF286A IL17RD PUF60 GOLT1A TNF CDC27 KLHL41 ATXN7L3 MPHOSPH9 ADORA2B ZNF771 CPLX1 WDR46 DOC2A LY6G6C ZNF7 SYT4 WDR11 GATAD2B TBX6 ZNF267 PSORS1C1 SNRPE SLC52A2 HCAR2 MAEA LMNA PM20D1 CDIPT TNXB HOXB7 HIRIP3 NFATC2IP PRDX3 SP4 KIF18B CCDC126 ART3 SOWAHB CTBP1 SEPHS2 TRA2A SYT11 ZNF251 TBX21 TP53TG3D ZRANB3 PROM1 ALDOA PLK2 LRRC37A PLEC FLAD1 LAT GDPD3 DNAH11 KIF21A ATAT1 DDAH2 THSD7B AGPAT1 SPATC1 KRTCAP2 BOLA2 BCKDK SCARB1 LAMP3 ASPNAT TMEM219 PSMB8 FAM3D TUFM NAT1 NUAK2 MUCL3 TRPV2 ARMC5 HLA-B NPEPPS MMRN1 LRRC46 HSD17B8 ITGAX MORN3 ZNF668 EGFL8 PDHB MTMR7 PKLR TAPT1 NCOR2 ZCCHC8 CC2D2A TOMM7 ACMSD TEKT3 PCM1 CCSER1 RORA ALG10B COL11A2 HPD GAK ADGRB1 CHRD USO1 SULT1A3 SEMA4A PARL GLI4 SLC50A1 CRHR1 MSR1 ABHD16A ZNF595 PDGFRL MCM6 ACAD8 SNCA TTC24 KNTC1 B3GAT1 BCL7A ZNF732 KLHDC8A FGFRL1 HOXB3 EPHB3 ATP6V0A2 MSTO1 TMEM265 RHOF KIFC2 RAB25 SLBP ZNF688 IGSF9B C16orf54 CACUL1 BCL7C MTRFR VARS2 CFB MDC1 PRSS8 PDE6B GPAA1 RXFP4 GLMP STBD1 EFTUD2 UBB THPO NAXE RAB8B ATP8B2 PBX2 TMEM129 LAMTOR2 HLA-C NUP54 PITPNM2 LY6G5C PRKAB2 DXO ITGB3 INSRR CYP21A2 ATF6B AGER ENTREP3 SH2D2A ITGA10 RPRML MPIG6B CDK5RAP3 CFAP20DC DCST1 FKBPL SEC23IP OPCML ZDHHC2 STK39 MAZ SP2 SHARPIN ZFTRAF1 TMEM175 RUSC1 SEPTIN11 ITGAD KCNN3 R3HDM1 SLC7A2 PRR14 NFKBIL1 MROH1 BOLA2B SBK1 PPEF2 HSPA1B IL6R SPPL2C HEXIM1 SETD1B IGF2BP3 TRIM72 PPIAL4H BTBD10 ARL17A FBXL6 MAFA SULT1A1 DNAH10 OGFOD2 SLC39A7 CFAP251 SLC26A1 THBS3 SBNO1 CNOT6L EFNA4 DIABLO C4B SULT1A2 HESX1 VPS13C RAB3GAP1 NPIPB8 CALCA SP6 EFCAB13 FMO5 LRP2 ODAPH ZNF843 LRRC37A2 EPPK1 EFNA1 MAP6D1 ORAI1 RASSF10 HCAR3 RILPL2 CCNI ZNF764 DHRS9 RGL2 ARHGEF2 RPP14 VWA7 GBA1 ZBTB12 CNOT7 COMMD5 SLC39A4 MALSU1 SHROOM3 SLC60A1 BRD2 RFLNA ZFP41 C1QL1 FOXH1 ZNF785 MLXIP ABHD6 RPS27 PPT2 SRCAP PAQR6 PYY DNASE1L3 CATSPERQ RBM8A SLX1A TMEM163 CNTN1 P2RX4 FMNL1 DDX55 ZNF664 PSORS1C2 GLB1L2 WHR1 CD38 CFAP119 MICU3 OPLAH DGKQ ORAI3 ZSWIM7 XIRP2 GSDMD HLA-DQA2 VPS37A PPP4C TIGD5 HERC5 FUS LYNX1 CCDC92 TRIM46 GPNMB FAM47E EIF3CL YPEL3 ARL17B ZNF287 KCTD13 CCDC144A PDZK1 EHMT2 HYCC1 VPS37B RNF5 TMEM120B COX6A2 PYGO2 PHKG2 C2CD4A PMVK COPB1 CDRT4 C1QTNF7 FRAS1 CCT3 MSH5 C8orf33 RGS10 CCNG2 CPEB2 UNC119B ARHGAP39 MCCC1 ZNF747 FBXL19 CORO1A UBTF POLR3C KIF22 DENND6A CYP2R1 JRK KAT8 NANOS1 STH SKIC2 ABCC5 GJC1 SPON1 ZC3H3 RNF40 ERCC8 VKORC1 HLA-DQB1 SSR2 ACBD4 MAPK15 BCL9 DCAKD MTX1 ZNF646 NOTCH4 PSCA UBQLN4 EIF4G1 PDE4D METTL25B REN SH2B1 ANXA3 NPIPB13 VPS28 PMF1 CERS6 CCDC166 GLB1L3 BTNL2 RNF115 CSRNP3 MICA SPC25 SULT1A4 PBXIP1 ZBED11 MYL11 TMEM81 NFASC G6PC2 CPNE8 HLA-DOA ATP11B SLC45A3 SEZ6L2 VPS26B MCF2L2 PLEKHA6 PSMD9 CLIC1 B3GALT1 CHD1L NAP1L5 SLC39A1 DARS1 NBPF10 MEF2D TCF19 BMAL1 CENPV GALNT3 YY1AP1 SACK1H NRBP2 PDZRN4 PRRT1 TIAL1 FGL1 ZBTB22 CXCL13 GPIHBP1 NPIPB7 ATP5F1A FHIT MVP ATP6V1G2 TAOK2 DSTYK ACP6 LRRK2 MRPL10 SLC33A2 LY6E KLHL24 INSC ZNF250 FAM107A HLA-DRB1 SETBP1 TLCD3B RASSF5 CYC1 ELK4 GON4L CKS1B SCARB2 LTA VARS1 SLC26A9 CDKL2 IDUA DAP3 NDUFAF2 TMED2 LRRC43 LRRN2 MAGEF1 LST1 KDM2B TLN2 EIF2B1 FGF20 SMG5 COPS3 BLACAT1 LACTB ABCB9 JAM3 HCN3 GRINA IER3 SETD1A CDK2AP1 DCST2 KHDC4 KPNB1 FLNB CTF1 TMCC2 ATP5ME ZNF34 GRN SOX2 PYCR3 LEMD1 RNF212 HLA-DQA1 B3GNT5 NSF ZNF718 HLA-DRA C6orf47 KIFC1 ZNF16 SCRIB FDPS
Column: aging-16-205444-s012.xlsx-Additional_file12_Table_S11-Unnamed_2

Paper: PMC10866412 (part 1 of 2)
